Paper: PMC7217962
Source: Rummagene, which extracts columns of genes from supplementary tables. Genes are given as human symbols even where the study used another organism, and not in the table's order.

Column: 41467_2020_16050_MOESM3_ESM.xlsx-Supplementary_Dataset_1-Unnamed_1
Caption: PBS. The majority of endogenous CD44 molecules were of standard form in IMR90 cells, MSF**1**  Supplementary Data1
Genes (288): ACAA1, ACAA2, ACADVL, ACAT1, ACLY, ACO2, ACOT9, ACOX1, ACSL3, ACTA2, ACTB, ACTN1, ACTN4, ACTR1A, AFG3L2, AGPS, AHCY, AHNAK, AIMP1, ALDH18A1, ALDH1L2, ALDH2, ALDOA, ANXA1, ANXA2, ANXA5, ANXA6, AP2B1, ARCN1, ARF3, ARF4, ARPC4, ASPH, ATAD3A, ATL3, ATP2A2, ATP5F1A, ATP5F1B, ATP5F1C, CALD1, CALR, CALU, CAMK2D, CANX, CAP1, CAPN2, CAVIN1, CCT2, CCT3, CCT4, CCT5, CCT6A, CCT7, CCT8, CD44, CDC42, CFL1, CKAP4, CLIC1, CLPX, CLTC, COL1A1, COL6A1, COL6A2, COL6A3, COLGALT1, COPA, COPB1, COPB2, COPG1, CORO1C, CS, CSE1L, CSRP1, CTNNA1, CTTN, CYB5R3, DARS1, DBT, DCTN1, DCTN2, DDOST, DDX1, DDX3X, DECR1, DLAT, DLD, DLST, DYNC1H1, DYNC1I2, DYNC1LI1, ECH1, ECHS1, EEF1A1, EEF1B2, EEF1D, EEF1G, EEF2, EHD2, EIF3B, EIF3CL, EIF3L, EIF4A1, EIF4G1, EIF4G2, EIF5, EIF5A, ENO1, EPRS1, ERGIC1, ERLIN2, ESYT1, ESYT2, ETFA, EZR, FASN, FERMT2, FH, FKBP10, FLNA, FLNB, FLNC, FN1, FNDC3B, FSCN1, GANAB, GAPDH, GCN1, GFM1, GFPT1, GLS, GLUD1, GNAI2, GOT2, GRSF1, GSN, HADHA, HADHB, HDLBP, HNRNPA2B1, HSD17B10, HSP90AA1, HSP90AB1, HSP90B1, HSPA5, HSPA8, HSPA9, HSPB1, HSPD1, HSPE1, HYOU1, IARS1, IDH2, IDH3A, IGF2BP3, IKBIP, IPO5, IPO7, ITGB1, KIF5B, KPNB1, KTN1, LDHA, LGALS1, LMAN1, LONP1, LRPPRC, LRRC59, MAP1B, MDH2, MSN, MTHFD1L, MVP, MYH9, MYO1C, MYOF, NDUFS1, NIBAN2, NPM1, NSF, NT5DC2, OAT, OGDH, OSBPL8, P4HA1, P4HB, PABPC1, PAICS, PARP4, PDHA1, PDHB, PDHX, PDIA3, PDIA4, PDIA6, PDK1, PFKP, PFN1, PGK1, PHB1, PHB2, PITRM1, PKM, PLEC, PLOD1, PLOD2, PLOD3, PLS3, PMPCB, POF1B, PPIA, PPIB, PRDX1, PRDX3, PRDX4, PRKCSH, PSMA1, PSMA6, PSMA8, PSMC1, PSMC2, PSMC3, PSMC4, PSMC5, PSMD1, PSMD13, PSMD2, PSMD3, PTPN1, RAB14, RAB18, RAB5C, RAB7A, RACK1, RARS1, RHOA, RNH1, RPN1, RPN2, RPS27A, RPS3, RRBP1, RTCB, SACM1L, SEC22B, SEC31A, SEPTIN9, SERPINH1, SHMT2, SLC25A6, SND1, SRP68, SRPRA, STIP1, STT3A, SUCLG2, TAGLN, TCP1, THBS1, TLN1, TPI1, TPM1, TRAP1, TUBA1B, TUBB, TUBB2A, TUBB4B, TUBB6, TUFM, TXNDC5, UBA1, UFL1, UQCRC1, UQCRC2, USO1, VAPA, VARS1, VASP, VCL, VCP, VIM, VPS35, VWA8, WDR1, XRCC6, YWHAH, YWHAZ, ZW10
